Paper: PMC11835863
Gene lists read by software from the paper's tables and supplementary files (Rummagene). Names were converted to human gene symbols, whatever the organism studied; row order is not kept.

Column: fimmu-16-1530510.nxml-Table_2-Gene
Genes (5): CD163, CD200, CIITA, LILRB4, MRC1
